Paper: PMC8766719
Source: Rummagene, which extracts columns of genes from supplementary tables. Genes are given as human symbols even where the study used another organism, and not in the table's order.

Column: Table_2.xlsx-DisGeNET-Gene
Caption: obtained. The relevant disease genes of the above three databases can be found in **Supplement Table 2**  Click here for additional data file
Genes (991): SPARC, PPARA, UBE2K, CTSZ, SMAD4, ANOS1, BSCL2, CREB1, CXXC1, PKM, NR1I2, USE1, CCN6, PCNA, TNFSF11, TBC1D8, HLA-DQA1, IL33, PTH, DLX5, TRPV1, BCL2, COL1A1, HLA-B, ATP4A, GSN, IL1RN, U2AF1, CAMKK2, MECP2, PIK3CA, ZNF143, PLXNA3, ADAMTS2, CA10, GSR, ANXA1, EIF3K, ABCB1, TNF, SOST, H4C11, CXCR4, ST3GAL4, ERCC6, SHBG, MOK, PPBP, PAH, PRMT1, RETN, IFIT2, CLC, ESR2, TBL2, UBE2Z, RCBTB1, NSMF, ANGPTL2, GSTM1, IL34, LIFR, CBS, PIK3CG, SELENOP, IL15, H4C6, WNT5B, ABI1, BRCC3, NHERF1, LEPR, MT-ATP6, IFNB1, WDR19, FGFR1, FGF8, TRPV4, STRA6, XXYLT1, NFKBIA, SMAD2, FDPS, IL12RB1, IL12A, BANF1, PLG, USB1, CDH23, WT1, AHSA1, LAMC2, GLO1, MTOR, GLB1, ACE, IDUA, BAZ1B, ADIPOR1, CYB5A, MAPK8, GPER1, ESR1, SIRT6, SPRY4, MAP3K1, ATG5, VPS53, ANKH, HSPB1, PTMA, DDR2, SP1, SYT1, FOXA1, CER1, ADIPOQ, SVIL, PRDM6, NR5A1, OSTM1, CCL2, COMT, TAC3, ANGPTL7, DOT1L, PKN3, CD80, TGM2, ROR2, NCF1, APLN, GPD2, ELN, TERT, COL7A1, SATB2, RPL31, AMD1, ALDH7A1, RARG, AGRP, PDE11A, LIMK1, TAT, GNAS, POU2AF1, ALPP, SPP1, SSTR4, SLC12A3, RPLP0, SLC25A19, LGR6, SLPI, TRIO, IGSF23, CYP2B6, ANXA2, MRGPRX4, KISS1, IGF1, IGF1R, ASAH1, NGLY1, SOX6, PEX12, PYY, DCAF6, GPAA1, PLEKHO1, FLT3, PLOD2, NELFA, FSHR, GLS, SULT2A1, ANTXR2, CTH, ZNF469, GDF11, PFN1, CTC1, AKR1C4, AGER, STAT1, ARCN1, CAT, PRKCD, TWNK, TRAF3, SMAD5, MRPL49, CEACAM1, GALNS, DPEP1, KDM5A, TCF7, PTRH1, WNT16, BRS3, HNRNPL, MAPK3, DKK1, PYCR1, CPE, WIF1, DECR1, SRM, MYOG, ATP7A, XYLT2, BACH1, NSD1, HAMP, EHMT1, FOXO3, CCR5, TAC1, NELL1, CX3CR1, SOX4, DNM3, BAX, POF1B, SRC, CLU, CYP1B1, MEN1, VANGL1, NOTCH2, DMD, MST1R, FABP4, TRAF6, F10, WLS, S1PR2, BDNF, CTSB, COL4A4, GHR, TNFSF13B, PLEK, HMOX1, HSPD1, HMGA2, PRDM5, OXCT1, IRF5, TSC22D3, RECQL4, NHP2, SMS, HSPB3, SLC51A, IFT122, RMND1, DCTN4, HSD3B7, NIPA2, FOS, KDM4A, BCAR1, LEP, GPR35, HSP90AA1, USP8, CILK1, KDM4B, KHDRBS1, WWOX, WRN, NSD2, NUP62, SQSTM1, SNX10, CD40, ADRB2, CXXC5, PTPRF, B3GAT3, FGF13, TONSL, ITGB1, WNT3A, ITGAV, MSC, SLC25A4, KLF10, TIMP1, SLIT3, KREMEN2, GPNMB, GPR39, LAMA3, WNT5A, CYP11B1, BRCA1, DAAM2, THSD4, ALPL, FLCN, AKAP11, NNAT, SOAT1, IL6R, FZD4, SMAD9, COL11A1, PHGDH, ARSA, TLR4, CYP27A1, NR0B1, LTB4R, VPS35, CCL11, RUNX3, CSE1L, CALCR, SMPD1, MMP2, PIEZO1, IREB2, RAB31, IFIT1, LTF, PHF20, IL1A, IRAK3, BMI1, JUNB, IL6, ALB, IL17B, FOSB, ALDH1A1, SLC34A1, ALOX15, H4C14, INPP4B, SETD7, CXCL12, CANT1, RUNX1T1, TUG1, JAK2, BMP2K, ATIC, DKC1, TOB1, HDAC5, BGN, IFNG, AIMP2, FGB, CRHR1, CCL27, HLA-DQB1, GPBAR1, FGF2, OXER1, AGPAT2, MARK3, IL6ST, EIF2AK3, INS, ADRA1D, HSD11B2, IL27, PTX3, IL32, PUM1, GH1, CXCR6, SPTBN1, CPT1A, SEMA6A, MST1, NFE2L2, H4C9, TMEM64, WWTR1, DICER1, GNRHR, LRPPRC, GNE, LAMB3, ZNF423, PTPN11, TM7SF2, GREM2, CAV3, GFI1, TSPAN5, TNFRSF11B, MMP14, CSF2, IL17D, G6PC1, ITGA1, RORA, MIER1, MLXIPL, CLCN5, SBDS, BMP2, WDR11, NDUFAB1, CASP3, SMURF2, EDNRA, VDR, GPR151, ZNF384, SIRT2, GGCX, PRDX3, TGFB3, ACKR3, WRAP53, GABPA, CYP24A1, INSL3, GCG, GPRC6A, SEC14L2, BGLAP, TIMP2, CRTAP, FGF23, TET2, IL20, PIP5K1B, PIK3CB, TUBB3, GSTP1, TCF7L2, MECOM, CDX2, SEM1, DCAF13, LRP4, ACE2, CDH1, HS6ST1, NLRP3, GTF2H1, SMAD7, GPR55, PLEKHA1, PROKR2, MTNR1B, ZMPSTE24, GALNT3, ATXN1, RAB3GAP1, CTHRC1, HPSE, HBB, RNF19A, CIITA, CDK1, DEPTOR, CYP11A1, HBM, TRPS1, POLG, DOK6, LRP5, LRP6, MAFB, PRDM2, ZNF266, TNPO3, VKORC1, HDAC1, PLIN4, RFC2, HSD17B1, GTF2I, GSTT1, LMNA, GRN, POLG2, BMP3, H4C8, MEPE, MSTN, SAA1, GNRH1, MGLL, BHLHE40, ELAVL2, CRBN, CST5, NR4A1, RELA, BEST1, PTEN, DOCK5, DLL3, KDM6B, NTRK1, KIT, DMRT3, S100P, CHAD, ATP12A, GATA4, IDH2, LETM1, PLXNA2, SRY, ACHE, PCCA, H4C3, ZFPM2, ESRRA, TINF2, TGFB1, TRIP11, JAK1, PRKACA, WDR1, IRS1, FES, GPATCH1, HSD17B2, CRX, IFNGR1, AGT, PGLS, GPLD1, ZGLP1, ACTG1, LOX, RTEL1, CTDP1, ASRGL1, PRKAB1, FKBP10, FLII, CASR, RSU1, TFRC, RSPO3, VEGFA, PLIN2, DBP, NPNT, JAG1, CCT2, BMP15, PPARGC1A, MMP9, IL1B, SLC7A7, PTK2B, OR2AG1, GSTM3, RAB7B, HSPB2, POLD1, PDE5A, ABO, ICAM1, ZDHHC13, SH3PXD2B, AHR, TERF2IP, SMARCA1, ADM, DRAM1, ENPP1, SET, CYP3A4, ACP5, ZBTB20, NOX4, PSMA2, AEBP1, STING1, FGF21, EPHB2, TGFBR1, BMP1, JUN, EXT1, FRZB, LTA, JUND, FTCDNL1, HPRT1, MALT1, EPHA2, PLK3, GALT, HP, RABGEF1, ARMC5, CXCL8, CYBB, RPGR, FGA, ATP6V1G1, CA8, SFRP1, H4C2, IGFBP5, HDAC4, KDM7A, SPIB, COMP, GPX1, BMP7, POMC, SYN2, PRKAA2, PTH1R, MAP2K7, LPAR3, TTR, PPARG, PON1, ADRA2B, MAPK7, APOE, RBP4, PADI1, PRKAA1, ADCY5, SLC12A1, FANCC, DNASE1L3, TRIM16, PLOD1, SERPINE1, PARN, H4C15, ETFA, VAMP7, CTSK, CCDC170, ID4, PLS3, TUBA1B, NR3C1, OGN, LRRK1, REN, SEMA3A, MARCHF11, PSAT1, IRS2, STAT3, GPR42, SLCO6A1, IRF2, FABP3, NDUFAF1, PDLIM3, HNF1A, HSD11B1, DDIT3, RSPO1, NPY, LCT, WWP1, PDIA2, PCCB, GTF2IRD1, RUNX2, KAT2B, PRKAR1A, S100A4, SLC37A4, FYN, DPP4, NFKB1, TLN1, C1QTNF4, SOX9, POSTN, NAT10, IFITM5, ATP6V1H, CAVIN1, POLDIP2, CLCN7, MT1G, PSMA5, P4HB, RAPGEF5, SALL4, SLC2A1, H4C13, CHST3, B3GALT6, IL17A, RXFP2, CYP19A1, BICD2, IL3, CCK, PTCH1, RAP1A, THSD7A, CLOCK, PTGER4, SQOR, SIRT3, GDF2, GC, RICTOR, GLP1R, SGMS2, SNCA, SIGLEC15, DUSP14, RARRES2, GOLGA6A, DCDC2, MMP3, FBLN5, KDM1A, GK, KL, TESMIN, AHSG, LGMN, SPI1, LRP1, MAPK1, CCR2, MTHFR, SMAD1, MAS1, AR, NKRF, HFE, METTL3, WNT1, HIVEP3, HPGD, ASIC2, TPH1, METTL21C, SAMD4A, GORAB, STOM, H4C1, TTK, FOXO1, GORASP1, MUC1, MRGPRX1, SLC11A2, ZNF410, AMH, FNDC1, MCF2L, ATRNL1, TET1, CYP17A1, CAV1, MMP1, TNFRSF11A, PNP, HSD17B4, PDE8B, HSPG2, COASY, COL1A2, AMFR, IFIH1, MRGPRX3, IFT43, SPRY1, VCL, KCNJ8, STARD3, NRIP1, CYP27B1, PAEP, CCL20, OXA1L, TACR3, PIGT, MMP13, AKR1B1, IL37, ZBTB40, GGPS1, WNK1, STK24, SOD2, MAP9, TIPE2, IGF2, MYDGF, CRP, ENO1, NFATC1, MYC, BMP4, P2RX7, AIP, CLIP2, NOX1, SLC26A2, CSF1R, DGCR2, GTF2B, EFEMP2, DNER, CBFB, CALCA, ADCY6, HIRA, PIR, CSF3, MITF, EGFR, MBL2, PROK2, CLCF1, MMP17, F2R, BMPR1B, HPGDS, NFKB2, S100A12, SOD1, AKR1A1, FASN, SMAD3, COL9A3, NTS, MACF1, CNR2, CHD7, MMEL1, CA2, DBH, CRY2, TCF4, MAPK14, GSTK1, ACR, MUC16, RPL11, HMGCR, BRD2, AKR1D1, IFRD1, KCNH6, LBP, ABCC6, OSBPL1A, GOLM1, ANPEP, CDC73, ITGB2, RAN, TRAF4, HJV, C1QTNF3, CD44, MLPH, FASLG, CSF1, SMAD6, CYP1A1, TPM4, H4C5, PROP1, ANGPT1, KISS1R, IL10, CIT, TMEM135, HLA-A, AGBL2, TXNRD1, ARTN, THY1, KAT2A, DUSP6, CAP1, TNFRSF1B, PDLIM4, WDR35, TMEM165, HSD3B2, LPAR2, PRL, PARK7, NOS3, SLC41A1, VPS13B, TPI1, CDK9, HIF1A, SLC22A11, DSPP, ADRA1A, MCM6, IFT52, COMMD3-BMI1, TMCO1, CRK, CST3, CTNND1, SLC25A20, KAT8, ARHGEF3, LGR4, HGF, ALDH2, CTNNB1, CALM1, RPS5, TWIST1, RRM2B, H4C12, PIK3CD, GAPDH, ACTB, CASP1, ATG7, ACAD8, SEPTIN4, FGF17, TP53, BCHE, QPCT, GBP1, SALL1, NOP10, GRAP2, SUFU, FTO, AKT1, CX3CL1, EZH2, SFRP4, NAMPT, TNFRSF1A, TRAP, PTHLH, VCAM1, SERPINA1, NOD2, H4C4, PCSK7, PTN, OSCAR, APEX1, SLC7A1, GPC6, PDIK1L, SIRT1, ALOX12, GJA4, MGP, HDAC3, MGME1, ANGPTL4, ATP7B, WNK4, SMUG1, HAP1, RPL29, ADCY10, UGT2B17, NOG, PMM2, PRLR, TNFSF15, CLEC11A, POR, ABCC9, MAB21L2, SLCO2A1, DDOST, SMURF1, PERCC1, CD38, SETD2

Column: fendo-12-815891.nxml--Node_1
Caption: a key role in the whole network and may be key compounds or targets. **Table 2**  Key node of the compound-target network and table of its topological featuresPIK3CGSLC6A4RXRAPGRPDE3ANCOA2MOL000359MAOBESR1AR
Genes (9): MAOB, PIK3CG, PDE3A, RXRA, ESR1, SLC6A4, AR, PGR, NCOA2

Column: Table_1.xlsx-Sheet1-Supplement_Table_1_The_summary_of_putative_targets_of_PR
Caption: the screened active ingredients. A summary of putative targets of PR is provided in **Supplement Table 1**  Click here for additional data file
Genes (84): CHRM4, PON1, ADRA1A, MPO, FOSL1, SCN5A, ADRA1B, AHR, CHRM1, CDK2, CHRM3, PIK3CG, CCNA2, FOS, CHRNA7, CHEK1, NCOA2, NCOA1, TP53, MTOR, DPP4, CASP9, PRKCA, PGR, RELA, NFATC2, BCL2, CASP8, TGFB1, GABRA1, FASN, KCNH2, SLC6A4, ALOX12, NR1I2, CCNB1, DRD1, CHRNA2, AR, MAOB, IGF2, PKIA, CDK1, NOS2, OPRM1, GABRA2, GSK3B, PTGS1, EGLN1, CAT, PPARG, CDKN1A, FABP5, HSP90AB1, PTGS2, GABRA3, FOSL2, CHRM2, MAPK14, APOD, PDE3A, NR3C2, NOX5, AKT1, BAX, GABRA5, TDRD7, RXRA, HIF1A, SOD1, PLA2G4A, PIM1, JUN, VEGFA, MAP2, CASP3, ESR2, ADRB2, MMP9, ESR1, ABCC2, HTR2A, TOP2A, PRSS1
